Paper: PMC7940606
Gene lists read by software from the paper's tables and supplementary files (Rummagene). Names were converted to human gene symbols, whatever the organism studied; row order is not kept.

Column: 41467_2021_21789_MOESM5_ESM.xlsx--Gene
Caption: determine immune cell infiltration as well as the IFNγ gene signature enrichment (Supplementary Data **2**)  Supplementary Data 2
Genes (765): A2M, ABCB1, ABCF1, ABL1, ADA, ADORA2A, AGK, AICDA, AIRE, AKT3, ALAS1, ALCAM, AMBP, AMMECR1L, ANP32B, ANXA1, APOE, APP, ARG1, ARG2, ATF1, ATF2, ATG10, ATG12, ATG16L1, ATG5, ATG7, ATM, AXL, BAGE, BATF, BAX, BCL10, BCL2, BCL2L1, BCL6, BID, BIRC5, BLK, BLNK, BMI1, BST1, BST2, BTK, BTLA, C1QA, C1QB, C1QBP, C1R, C1S, C2, C3, C3AR1, C4B, C4BPA, C5, C6, C7, C8A, C8B, C8G, C9, CAMP, CARD11, CARD9, CASP1, CASP10, CASP3, CASP8, CC2D1B, CCL1, CCL11, CCL13, CCL14, CCL15, CCL16, CCL17, CCL18, CCL19, CCL2, CCL20, CCL21, CCL22, CCL23, CCL24, CCL25, CCL26, CCL27, CCL28, CCL3, CCL3L1, CCL4, CCL5, CCL7, CCL8, CCND3, CCR1, CCR2, CCR3, CCR4, CCR5, CCR6, CCR7, CCR9, CCRL2, CD14, CD160, CD163, CD164, CD180, CD19, CD1A, CD1B, CD1C, CD1D, CD1E, CD2, CD200, CD207, CD209, CD22, CD24, CD244, CD247, CD27, CD274, CD276, CD28, CD33, CD34, CD36, CD37, CD38, CD3D, CD3E, CD3G, CD4, CD40, CD40LG, CD44, CD46, CD47, CD48, CD5, CD53, CD55, CD58, CD59, CD6, CD63, CD68, CD7, CD70, CD74, CD79A, CD79B, CD80, CD81, CD83, CD84, CD86, CD8A, CD8B, CD9, CD96, CD99, CDH1, CDH5, CDK1, CDKN1A, CEACAM1, CEACAM6, CEACAM8, CEBPB, CFB, CFD, CFI, CFP, CHIT1, CHUK, CKLF, CLEC4A, CLEC4C, CLEC5A, CLEC6A, CLEC7A, CLU, CMA1, CMKLR1, CNOT10, CNOT4, COG7, COL3A1, COLEC12, CR1, CR2, CREB1, CREB5, CREBBP, CRP, CSF1, CSF1R, CSF2, CSF2RB, CSF3, CSF3R, CT45A1, CTAG1B, CTAGE1, CTCFL, CTLA4, CTSG, CTSH, CTSL, CTSS, CTSW, CX3CL1, CX3CR1, CXCL1, CXCL10, CXCL11, CXCL12, CXCL13, CXCL14, CXCL16, CXCL2, CXCL3, CXCL5, CXCL6, CXCL8, CXCL9, CXCR1, CXCR2, CXCR3, CXCR4, CXCR5, CXCR6, CYBB, CYFIP2, CYLD, DDX43, DDX50, DEFB1, DHX16, DMBT1, DNAJC14, DOCK9, DPP4, DUSP4, DUSP6, EBI3, ECSIT, EDC3, EGR1, EGR2, EIF2B4, ELANE, ELK1, ENG, ENTPD1, EOMES, EP300, EPCAM, ERCC3, ETS1, EWSR1, F12, F13A1, F2RL1, FADD, FAS, FCER1A, FCER1G, FCER2, FCF1, FCGR1A, FCGR2A, FCGR2B, FCGR3A, FEZ1, FLT3, FLT3LG, FN1, FOS, FOXJ1, FOXP3, FPR2, FUT5, FUT7, FYN, G6PD, GAGE1, GATA3, GNLY, GPATCH3, GPI, GTF3C1, GUSB, GZMA, GZMB, GZMH, GZMK, GZMM, HAMP, HAVCR2, HCK, HDAC3, HLA-A, HLA-B, HLA-C, HLA-DMA, HLA-DMB, HLA-DOB, HLA-DPA1, HLA-DPB1, HLA-DQA1, HLA-DQB1, HLA-DRA, HLA-DRB3, HLA-DRB4, HLA-E, HLA-G, HMGB1, HPRT1, HRAS, HSD11B1, ICAM1, ICAM2, ICAM3, ICAM4, ICOS, ICOSLG, IDO1, IFI16, IFI27, IFI35, IFIH1, IFIT1, IFIT2, IFITM1, IFITM2, IFNA1, IFNA17, IFNA2, IFNA7, IFNA8, IFNAR1, IFNAR2, IFNB1, IFNG, IFNGR1, IFNL1, IFNL2, IGF1R, IGF2R, IGLL1, IKBKB, IKBKE, IKBKG, IL10, IL10RA, IL11, IL11RA, IL12A, IL12B, IL12RB1, IL12RB2, IL13, IL13RA1, IL13RA2, IL15, IL15RA, IL16, IL17A, IL17B, IL17F, IL17RA, IL17RB, IL18, IL18R1, IL18RAP, IL19, IL1A, IL1B, IL1R1, IL1R2, IL1RAP, IL1RAPL2, IL1RN, IL2, IL21, IL21R, IL22, IL22RA1, IL22RA2, IL23A, IL23R, IL24, IL25, IL26, IL27, IL2RA, IL2RB, IL2RG, IL3, IL32, IL33R, IL34, IL36R, IL3RA, IL4, IL4R, IL5, IL5RA, IL6, IL6R, IL6ST, IL7, IL7R, IL9, ILF3, INPP5D, IRAK1, IRAK2, IRAK4, IRF1, IRF2, IRF3, IRF4, IRF5, IRF7, IRF8, IRGM, ISG15, ISG20, ITCH, ITGA1, ITGA2, ITGA2B, ITGA4, ITGA5, ITGA6, ITGAE, ITGAL, ITGAM, ITGAX, ITGB1, ITGB2, ITGB3, ITGB4, ITK, JAK1, JAK2, JAK3, JAM3, JAML, KIR3DL1, KIR3DL2, KIR3DL3, KIT, KLRB1, KLRC1, KLRC2, KLRD1, KLRF1, KLRG1, KLRK1, LAG3, LAIR2, LAMP1, LAMP2, LAMP3, LBP, LCK, LCN2, LCP1, LGALS3, LIF, LILRA1, LILRA4, LILRA5, LILRB1, LILRB2, LILRB3, LRP1, LRRN3, LTA, LTB, LTBR, LTF, LTK, LY86, LY9, LY96, LYN, MAF, MAGEA1, MAGEA12, MAGEA3, MAGEA4, MAGEB2, MAGEC1, MAGEC2, MAP2K1, MAP2K2, MAP2K4, MAP3K1, MAP3K5, MAP3K7, MAP4K2, MAPK1, MAPK11, MAPK14, MAPK3, MAPK8, MAPKAPK2, MARCO, MASP1, MASP2, MAVS, MBL2, MCAM, MEF2C, MEFV, MERTK, MFGE8, MICA, MICB, MIF, MME, MNX1, MPPED1, MR1, MRC1, MRPS5, MS4A1, MS4A2, MSR1, MST1R, MTMR14, MUC1, MX1, MYD88, NCAM1, NCF4, NCR1, NEFL, NFATC1, NFATC2, NFATC3, NFATC4, NFKB1, NFKB2, NFKBIA, NLRC5, NLRP3, NOD1, NOD2, NOL7, NOS2, NOTCH1, NRP1, NT5E, NUBP1, NUP107, OAS3, OSM, PASD1, PAX5, PBK, PDCD1, PDCD1LG2, PDGFC, PDGFRB, PECAM1, PIK3CD, PIK3CG, PIN1, PLA2G1B, PLA2G6, PLAU, PLAUR, PMCH, PNMA1, POLR1G, POLR2A, POU2AF1, POU2F2, PPARG, PPBP, PPIA, PRAME, PRF1, PRG2, PRKCD, PRKCE, PRM1, PRPF38A, PSEN1, PSEN2, PSMB10, PSMB7, PSMB8, PSMB9, PSMD7, PTGDR2, PTGS2, PTPRC, PVR, PYCARD, RAG1, REL, RELA, RELB, REPS1, RIGI, RIPK2, ROPN1, RORA, RORC, RPS6, RRAD, RUNX1, RUNX3, S100A12, S100A7, S100A8, S100B, SAA1, SAP130, SBNO2, SDHA, SELE, SELL, SELPLG, SEMG1, SERPINB2, SERPING1, SF3A3, SH2B2, SH2D1A, SH2D1B, SIGIRR, SIGLEC1, SLAMF1, SLAMF6, SLAMF7, SLC11A1, SMAD2, SMAD3, SMPD3, SOCS1, SPA17, SPACA3, SPANXB1, SPINK5, SPN, SPO11, SPP1, SSX1, SSX4, ST6GAL1, STAT1, STAT2, STAT3, STAT4, STAT5B, STAT6, SYCP1, SYK, SYT17, TAB1, TAL1, TANK, TAP1, TAP2, TAPBP, TARP, TBK1, TBP, TBX21, TCF7, TFE3, TFEB, TFRC, TGFB1, TGFB2, THBD, THBS1, THY1, TICAM1, TICAM2, TIGIT, TIRAP, TLK2, TLR1, TLR10, TLR2, TLR3, TLR4, TLR5, TLR6, TLR7, TLR8, TLR9, TMEFF2, TMUB2, TNF, TNFAIP3, TNFRSF10B, TNFRSF10C, TNFRSF11A, TNFRSF11B, TNFRSF12A, TNFRSF13B, TNFRSF13C, TNFRSF14, TNFRSF17, TNFRSF18, TNFRSF1A, TNFRSF1B, TNFRSF4, TNFRSF8, TNFRSF9, TNFSF10, TNFSF11, TNFSF12, TNFSF13, TNFSF13B, TNFSF14, TNFSF15, TNFSF18, TNFSF4, TNFSF8, TOLLIP, TP53, TPSAB1, TPTE, TRAF2, TRAF3, TRAF6, TREM1, TREM2, TRIM39, TTK, TUBB, TXK, TXNIP, TYK2, UBC, ULBP2, USP39, USP9Y, VCAM1, VEGFA, VEGFC, XCL2, XCR1, YTHDF2, ZAP70, ZC3H14, ZKSCAN5, ZNF143, ZNF205, ZNF346
